Gene lists read by software from the paper's tables and supplementary files (Rummagene). Names were converted to human gene symbols, whatever the organism studied; row order is not kept.

Genes (8): CD86 IL6 ICAM1 IGF1 NLRP3 NPY C3 POMC
Column: v1.xml-Table_3-Genes

Paper: PMC8511052
